Source: Rummagene, which extracts columns of genes from supplementary tables. Genes are given as human symbols even where the study used another organism, and not in the table's order.

Genes (6): IFIT1, IFITM3, ISG20, TRAFD1, IFITM1, MAPK8
Column: 12985_2017_Article_881.nxml--ISG_name
Caption: NS proteins on six major human ISGs, and the immunoblot results are shown (Fig. **1**)  Contrasting activity of RSV and PVM nonstructural proteins on select ISGsIFIT1IFITM3MAPK8IFITM1TRAFD1ISG20

Paper: PMC5674761
